Paper: PMC7486295 (part 1 of 2)
Source: Rummagene, which extracts columns of genes from supplementary tables. Genes are given as human symbols even where the study used another organism, and not in the table's order.

Column: 42003_2020_1232_MOESM6_ESM.xlsx-SITable4-BRCA
Caption: the OSNs, leading to the expression of a single OR gene in a mature neuron**4**  Supplementary Data 4
Genes (14): OR7D4, OR2M3, OR6C75, OR10H5, OR4D9, OR1A1, OR7C1, OR10H1, OR5AS1, OR5A1, OR4F17, OR2AT4, OR14J1, OR1I1

Column: 42003_2020_1232_MOESM6_ESM.xlsx-SITable4-Unnamed_1
Caption: the OSNs, leading to the expression of a single OR gene in a mature neuron**4**  Supplementary Data 4
Genes (17): OR1A1, OR7C1, OR14J1, OR10H1, OR6C75, OR2T12, OR2L2, OR4F17, OR2M3, OR4D9, OR2G6, OR5AS1, OR5AU1, OR10H5, OR2A5, PODXL, OR1I1

Column: 42003_2020_1232_MOESM6_ESM.xlsx-SITable4-Unnamed_2
Caption: the OSNs, leading to the expression of a single OR gene in a mature neuron**4**  Supplementary Data 4
Genes (53): OR14J1, OR56A4, OR51M1, OR4K17, OR7C1, OR2AG2, OR5A2, OR1A1, OR10A2, OR2M4, OR2V2, OR2M3, OR52K1, OR52I1, OR8B8, OR4K13, OR2T12, OR2AG1, OR2F1, OR5AS1, OR52A1, OR7D2, OR4K2, OR7D4, OR10K1, OR1I1, OR10H1, OR6C75, OR52E4, OR2A5, OR56A1, OR5H14, OR6Y1, OR6K3, OR7G2, OR8A1, OR2AT4, OR2G6, OR1D2, OR2L2, OR8H1, OR5A1, OR10G3, OR4F17, OR7A17, OR6J1, OR10H5, OR4D1, OR4D9, OR2B11, OR1M1, OR10J1, OR5AU1

Column: 42003_2020_1232_MOESM6_ESM.xlsx-SITable4-Unnamed_3
Caption: the OSNs, leading to the expression of a single OR gene in a mature neuron**4**  Supplementary Data 4
Genes (19): OR10H1, OR52I1, OR6Y1, OR2T12, OR5AS1, OR1I1, OR2M3, OR4F17, OR1A1, OR10G3, OR2G6, OR2AT4, OR6C75, OR14J1, OR10H5, OR56A4, OR2L2, OR2A5, OR7C1

Column: 42003_2020_1232_MOESM8_ESM.xlsx-SITable6-Cluster0
Caption: and functionally annotated the differential genes between the concerned cell-groups (Fig. 3h, Supplementary Data **6**)  Supplementary Data 6
Genes (283): RFXANK, EFHC1, NXF1, EPC1, CD2AP, ADSS2, ACAA2, SERPINA10, GLCE, OCLN, CASP4, ZBP1, ZNF669, LGALS3BP, ZDHHC6, ZC3H6, SIAH2, RABEPK, HAUS2, MTERF4, ERAP1, SPAG9, KLC3, TTLL5, MYO6, IGFBP5, FHIP2B, SH3BP2, SMARCA2, RANBP3, SPINT1, PPWD1, GTF2I, GSDMB, DAG1, TDP1, PUF60, CETN2, MGMT, ZNF587, BARD1, PSPC1, SOS1, DNAJC1, CNOT1, FYRD1, PRRC2C, SHISA9, NGLY1, SNX3, NME3, MINDY2, GRHL2, WDR70, HMGB3, INPP5F, TAB2, UBE2G2, CLCC1, PLA2G4C, P3H4, NEK4, FNBP1, CD36, ZNF606, SCFD1, CDH3, CASP10, RMDN1, GDPD1, RBM42, FAM228B, RPUSD3, DPH5, NT5DC1, DNAJC21, ETFRF1, SENP7, ARFGEF3, PLIN5, SIDT2, PIP4K2B, USP33, ZNF701, TUBD1, UBE2H, CEP152, FAM204A, WIPF2, NAA35, ZNF75A, ZNF100, TNFRSF10B, ENOSF1, BRWD1, PTK2, CRISPLD2, KDM2B, MGA, PPP1CC, IKZF3, DDX11, CNOT10, CCDC122, TNFRSF1A, TFPI, NOTCH3, CAPN10, NTMT1, PDGFA, RNF44, FMO5, WDR59, SRBD1, MYCBP2, DOP1A, M6PR, TRIM45, SH3GLB1, ANKRD54, FANCC, TUBE1, LPIN3, ATP8B1, REV1, TRNT1, BLOC1S6, LONP2, UBR5, WRAP73, TNFAIP8, INO80C, GANAB, DROSHA, PHF3, RHBDD2, TIGD1, CWC25, MED24, RCL1, GFUS, RNASEH2B, ARHGAP26, AKTIP, GK, EIF2B2, KLHL21, DLGAP1, NCALD, NUDT1, CTSD, BTNL9, ZNF200, NAV3, ALG9, GATAD2B, ZNF558, DPY19L4, OR2A5, BBIP1, RAPGEF5, ATG2A, OR4F17, FLII, SYNRG, ABCA9, AFDN, SLC4A1AP, NF1, COG2, POMT1, CD151, MCCC2, PAXBP1, DNM2, RNF41, CERS6, GPR82, SRCAP, GOSR2, RHOBTB3, ZNF799, WDR73, SIAH1, SLC1A6, VASH2, RNF103, BCL7B, SLC46A1, TBXA2R, GAB1, CLN5, MSH5, CDK10, SNX22, SPG7, ERMAP, TRIM37, GBA2, NOTCH2, APPL1, KNTC1, NAA38, DGAT2, NUP42, GGA1, GLMP, SELENON, CCDC88A, CACNB4, SEMA4D, MYH11, SPAST, SLTM, CARS2, UBL7, UQCRC1, RABEP1, TPM4, QNG1, CANX, USP46, ZNF672, MAP3K5, WWC1, HSBP1, MLXIP, MTRFR, LUZP1, EXOC6, NPIPB4, USP31, PER2, TM4SF18, AGFG1, ADAM9, TRIM72, GATB, CPSF7, DCTN2, LARS1, TMA16, KANK2, RPS6KB2, METTL3, IRF9, ZC3H14, GGT6, UBE4B, ABL2, RXYLT1, GCM1, MAPK9, TMEM8B, AMN1, GBA1, MVP, ZNF24, ERN1, PLCB1, G6PC3, SEMA4C, EP300, LRRC49, DMXL2, COQ9, SH3YL1, LMBR1, SAMD12, ZNF430, ME2, ANKRD44, HAGH, TOP2A, TANGO6, SMG9, BID, INPP4B, SESTD1, CALCOCO1, GPHRB, RERE, AAMDC

Column: 42003_2020_1232_MOESM8_ESM.xlsx-SITable6-Unnamed_1
Caption: and functionally annotated the differential genes between the concerned cell-groups (Fig. 3h, Supplementary Data **6**)  Supplementary Data 6
Genes (156): VPS51, ZCCHC10, TSLIG1, ARMC1, EIF3E, ZNF207, SART3, CEP41, ZBED5, WDR26, HTT, EEF1G, G6PD, SRI, LRRC41, SLC39A7, C2orf76, AP1G1, RPS17, PPP1R11, TPI1, TBCB, RPS13, ZNF195, SOS2, CLEC16A, CBR4, COX6A1, RHOT2, LARP1B, NANOS1, RPL36, MTDH, MDM2, PRDX5, MTIF3, SSBP3, KRT10, RACK1, AP1B1, MRPL34, DNAJA4, RPLP0, OTUD3, PBLD, RPS29, ACP1, COPS5, RPL21, FAM162A, TPD52L2, BRAT1, PSMD13, SSNA1, JPT1, RPS18, TFDP1, SLIRP, EEF2, LTAP1, PNPLA4, RPS27A, SLC35A1, H2AC19, SIGMAR1, ATP5MC3, MSMO1, RPL14, GRHPR, RPL36A, PIPOX, TSKU, OSTC, FBXO11, RPL23, RPL7A, ZNF555, MAP4K4, FDPS, POLR2D, EEF1E1, RPS15A, FAM32A, UBE2D1, SEC13, EEF1A1, SERF2, TM2D3, ARHGAP17, RPL31, GYG1, MRPS34, PYCR3, DIPK2A, UQCRH, POMGNT1, SNRNP200, ATP5IF1, RPL6, PDHB, MRPL27, SLC41A2, ADIRF, CFAP20, ALKBH5, EIF5A, PFKL, IFT43, EIF2S1, LTA4H, UQCR11, TRAPPC6A, RPS4X, CAMK2N1, RSL24D1, GLIPR1, KDM5C, RPL8, RPL32, SCD, RPL18A, UBE2E1, MED11, TRAPPC1, RARS1, S100A14, BEST1, TTC9C, EAPP, AP2A2, PLOD1, RPS6, VPS26A, PLS3, MAN2A2, P4HA1, ARPC4, CFAP263, RPL19, RPS14, RPL41, GMPPA, PLAGL2, SUCLA2, RPL23A, RPL30, NDUFAF3, ARPC5, PEX11B, COX14, RBM14, NT5C3B, HDGF, TRIM27, RPL7, RPP30

Column: 42003_2020_1232_MOESM8_ESM.xlsx-SITable6-Cluster1
Caption: and functionally annotated the differential genes between the concerned cell-groups (Fig. 3h, Supplementary Data **6**)  Supplementary Data 6
Genes (297): SEC24B, EMP1, FXR1, DDX39A, MRPS7, PTCD1, ERBB3, NOL9, SPEF2, ATP13A3, NT5DC3, BARX2, SLC25A53, AP5S1, MYO15A, RPA2, CCDC170, PDZD7, PHGDH, HELLS, PABIR3, RGPD8, PIP5KL1, GABRB3, MAX, RPS10-NUDT3, TLK1, PHLPP1, ITPR1, PINLYP, KLC3, AFAP1, LTBP1, PIGX, RFX2, ZCCHC4, OR10G3, NMNAT3, ENTPD4, NMNAT2, ZBTB35, PLA2G4C, RPAP1, RHOH, TARBP1, SDCCAG8, USP46, CCDC159, FAM13B, NUDT14, CAPZA2, ZC3H11D, RDH11, DPH1, TSEN2, CHEK2, SNRPF, KRABD5, PDSS2, PEX1, CLN3, DNMT1, FUCA2, DBF4B, SPEN, EIF5A2, TMEM144, CTBP2, MTMR4, RNASEK, ASAH2B, NQO2, ACSF3, LSM4, LRRC1, ABCC5, TTLL3, TOPORS, CSF1R, EIF3G, SLC2A11, ORC2, CTCFL, CA5B, XRCC6, MTR, ADAM10, TLE3, CYB5R3, SBF2, YIPF4, PPP1R13L, SWSAP1, HUS1, ATF6B, CYBRD1, MARK4, DHFR2, TMEM268, TMBIM1, PDCD6IP, GPRC5C, ATAD2, L2HGDH, ZNF257, ZNF561, DMWD, SHKBP1, ATP6V1F, PMS1, PPP2R2B, TRIM38, YLPM1, TRPC4AP, KLLN, SCNN1A, ANAPC1, SARDH, CEP43, TCTA, CHD8, WFDC1, MAP4K5, DAND5, C15orf40, GPR85, PCSK7, SMN1, TRMT44, MED8, OTUD4, CCDC9, AP3B2, FIBP, ZMPSTE24, FCRL2, ANAPC15, KIDINS220, NSUN2, CNKSR2, MXRA7, GSTO2, VPS35, PTRH2, ARID1B, ZNF529, ESD, PLEKHA1, DHFR, PTPN2, ZFHX3, FAM120C, PLEKHA3, BCAS4, RILPL1, RCSD1, GGA2, MECP2, RABGEF1, PRR11, IFT80, TIGD1, CCDC69, TIA1, ACE, TFDP2, PARP6, SMG1, CPM, CLK3, ME2, UBE3B, PHC3, EXOC4, NOSTRIN, ANKS3, UBE2S, EYA3, WDR45, FNBP4, SMARCE1, GDPD1, MAP4K3, UBE3D, C9orf78, CBX6, RANGAP1, PRKD2, ZNF785, NFE2L2, AP4S1, OTUB1, FAM177A1, DNM2, EEIG2, GIT2, ETS1, SLC4A8, NHP2, RRP12, OR4F17, PSD4, TRIM56, TXNDC15, NCKAP1L, GINS4, RPS6KB2, ABCA9, SFXN1, PRSS27, GATA3, SCUBE3, MIMS1, GAK, FOXRED1, ACTR3B, CACNB4, TBL2, ESRP1, CATSPERG, UBE2D4, ACY1, SLC38A6, CACNA1A, BEND7, SLC2A10, PNO1, RBL1, FBXO27, PFN1, PRELP, DENND4C, ZMIZ1, COL8A1, HERC2, ZDHHC15, ANK3, RAB2B, CNDP2, NANS, CHCHD7, MCM5, ESCO2, SIRT5, EHD2, YIPF3, ZNF331, SPCS3, ZNF75A, ANKIB1, LACTB, IDE, MLXIP, RAI14, YIPF6, TOPBP1, VTI1A, ZNF234, PEAK1, TPK1, SEMA6B, ENTREP3, HSD17B7, GNB4, NOVA1, CFAP251, ATP5F1C, MYOM3, USP14, CNIH1, CACNB3, JPT2, OMA1, UPF2, GANC, MFSD8, BICDL1, HACD2, TBC1D8B, TYRO3, ACADVL, USF3, STMP1, EIF4A1, C5orf24, CAMSAP2, TAB3, PRPSAP1, P2RX4, PARVB, DIP2B, ALDH3B2, RAB36, ZNF135, ZNF283, STK10, ACKR2

Column: 42003_2020_1232_MOESM8_ESM.xlsx-SITable6-Unnamed_4
Caption: and functionally annotated the differential genes between the concerned cell-groups (Fig. 3h, Supplementary Data **6**)  Supplementary Data 6
Genes (116): LMLN, HDAC8, ZNF146, TRA2B, AHSA1, RPL11, TUBA1A, NDUFA5, KIFBP, C4BPB, RAB14, ZDHHC9, CDKN1B, SOCS6, TMEM175, ZNF33B, GBA2, NUCLEOLIN, NUCB2, NIF3L1, ZC3H7A, TRMT112, SFSWAP, ELMO2, WDR20, DEDD2, TTC1, MYO1E, CAMK2N1, PRDX4, STAT2, PSME3IP1, BNIP3L, SLPI, MREG, DYM, ALDH6A1, TMEM87A, ITGB3BP, RBM10, PLSCR1, RBMX, SEC62, DDX18, TAP1, GOSR1, RTL8A, CNOT6, TRIAP1, TMEM9B, JUP, SRP72, ARL14EP, IQCB1, LACTB2, PHF3, COMMD10, IAH1, EIF3I, PNN, PLPP3, FEM1B, FGD6, FBXO21, ZNF335, ITFG1, THOC7, MYLIP, UBC, BCKDHA, MRPS10, LRRC8A, SVIP, MRPL1, RNF114, TRAPPC11, PDIA6, RBBP4, SPATA6, BROX, CNOT8, TMEM263, WBP1, SENP7, SHFL, EP400, NDUFS4, BLOC1S3, CHMP5, JUND, NUDCD3, FBXO6, MRPL34, PTPN18, DENND5A, LSM6, PML, NDUFS1, LSM8, TC2N, MRM3, AASDH, HYPK, KHSRP, ARPC5L, PSMB8, UNC80, CCDC40, RPL18, PPM1G, CASK, DCTN4, ARIH1, DNAJC15, TRPT1, SLC35A5

Column: 42003_2020_1232_MOESM8_ESM.xlsx-SITable6-Cluster2
Caption: and functionally annotated the differential genes between the concerned cell-groups (Fig. 3h, Supplementary Data **6**)  Supplementary Data 6
Genes (402): CCL22, SLC11A1, PLEKHM3, OSTM1, MAP2K2, BAG1, RILPL1, CCDC191, SLK, IGSF8, ATAD2B, SYT5, HRH1, SDHAF4, KRABD4, ZYG11A, ZNF397, GPR85, MYCBPAP, CCNB1IP1, SPAG9, MMACHC, CLDN11, DRAM1, TNKS, BTBD19, PRKAR2A, VMP1, NSUN4, FNBP4, TSPAN10, TAF1D, PAPLN, TRIOBP, SORT1, KAZN, DACT3, RCOR3, SPDEF, LPIN3, BCLAF1, METTL17, LSM14A, PLEKHD1, LYPLAL1, ABI3BP, DMXL1, MYLK3, ELOF1, CLCN2, LRRC69, MTHFR, RAB17, SNX29, XKR4, ZNF544, SYNE1, PISD, PAN2, DNAJA4, MGRN1, URB1, RBM39, MRNIP, PARP11, FAM151B, ACSS2, ZNF529, ARFIP1, SIK2, CLINT1, MAP3K10, ITPKB, CDH18, DHRS1, ZNF160, ZNF500, MED14, POLK, PCNX4, TBX6, PPP2R3B, ALG5, RBL2, CHUK, LAX1, OR2M3, RNASEH1, TMEM168, POLL, GSK3A, CACNA1D, LIN54, ZNG1E, CCDC144A, PRRC2A, VPS8, PKIG, SUDS3, FCRL5, PLEKHG2, EPM2A, PIGM, DMAC2L, USO1, IFT88, EPB41, IFNAR1, TGFBRAP1, KANK2, SACM1L, IFT56, KALRN, MLLT10, MTFR1, BRCA1, AACS, ANO10, CCS, ZNF736, KCNJ14, ZNF684, CHD9, NLRP2, ACAD9, NOMO3, KCNE4, CHEK2, ITGAX, IREB2, ZNF385D, IL7R, EFCAB3, KCNC4, SMG1, PRICKLE3, MYOM1, HUNK, CCDC142, RGPD8, USP9X, GIPR, CLIP1, PHKB, SLC25A4, TMEM138, TRA2B, MRPS27, ACOX1, ZNF674, RPAP2, TYW3, CACNA1A, NOTCH3, LLGL2, NEDD4, LAMA4, FAM3A, NBDY, POLR3A, KPNA5, PTCHD1, COASY, TRIM14, ATP8B3, UNC80, ARHGEF6, CYP4V2, SLC7A14, HACD1, DZANK1, PLAAT3, AMN1, SH2D6, SLC6A1, C19orf47, PDIA5, GTF2IRD2, LHFPL5, MYC, GOLPH3L, UIMC1, SLC25A45, SLC34A2, RLIM, CREBZF, SNX21, CCDC150, ZNF786, PLEKHA2, ORC2, PPIL2, SETDB2, IQCC, AP2B1, GALNS, RBFA, RNF135, TOM1, HERC1, GLA, TARBP1, OR4F17, PPM1B, EVI5, OPA3, PNMA2, METAP1, ZNF250, OPHN1, ZNF320, SEC23B, GREB1, MBP, PHKA2, TPST2, ZNF584, PINK1, ABCA5, NMNAT1, FOXP2, FOCAD, FBXL2, PRICKLE2, SIMC1, FBXO16, GNAL, SF3B3, SNX15, EPB41L4A, MROH1, CIROZ, C4orf36, MTHFD2L, SDCCAG8, CPSF2, ZNF430, TMEM184A, KCNK6, SPECC1, HIP1, TUBD1, DAPK2, NUDT22, ACP6, INTU, NRG4, TOP6BL, SPNS1, EFCAB12, ASCC1, TBC1D15, GOLGA8B, ADCY7, RPS6KL1, ERCC2, KATNA1, LEPROT, REV1, ADAT1, C8orf34, HTATSF1, PIGN, SSTR2, APPL2, VSIG10, EXD2, NBEAL1, UQCC1, PFAS, CLPB, FGFR2, RAB3B, STK25, SPIRE2, ZNF429, ALG9, SBF2, THUMPD1, RPS6KB1, PLCE1, CSAD, ZNF26, USP54, MAPK9, SNX13, CHRNB1, DBP, MICAL3, ABCC3, NARS2, CLK1, PLS1, IKZF3, GCM1, SZT2, SANBR, RUFY1, IGHMBP2, DDAH2, KIFC3, PRR3, ZNF558, C12orf43, RPTOR, PLIN5, UBAP2, MTRFR, MPRIP, ST7L, P3H4, ZNF589, TCTN3, PTPN3, MAPK10, RBM6, MVP, MBNL2, SCIN, ALDH2, CTSB, HYKK, AKAP13, DGKB, ZNF426, BCAM, TMEM63A, ST3GAL1, ICA1, GFOD2, CA5B, YJU2B, ZNF527, PTPN12, FAM221A, NRXN3, RNF130, FTO, UROS, RDH13, ATF6, NMNAT3, ZNF283, ADAM32, SLC1A2, SCARB1, ZNF322, CPT1A, APPBP2, SCFD1, CCDC171, EEIG2, ATP6V0A1, VAV1, RASGRP3, RAPGEF5, LRIG2, ZNF836, HOOK3, HJURP, VEZT, HTN1, CHAF1B, CSF2RA, SLC51A, MORN1, NCF1, GATD1, CERT1, NXPE3, SENP6, ABL2, PIGB, TNK2, SPTAN1, TPH2, PRAM1, JUN, CAPN10, CNN1, COIL, GINS4, AGAP4, MORC4, BRWD1, ZNF7, NOL3, ZNF224, EPHX2, NPHP3, DBF4B, COA7, NAA35, TMEM212, GGT5, DMPK, ARMCX4, GNL3, PTCD2, GUSB, ST3GAL3, FHDC1

Column: 42003_2020_1232_MOESM8_ESM.xlsx-SITable6-Unnamed_7
Caption: and functionally annotated the differential genes between the concerned cell-groups (Fig. 3h, Supplementary Data **6**)  Supplementary Data 6
Genes (220): H3-3A, IFT54, LRATD2, RALB, GPI, PELP1, POLR2M, LEPROTL1, RPN1, RPLP0, SELENOW, LSM3, CUL1, PPP4C, TMEM9, CCT5, HIBADH, SLC4A2, NOA1, TTC8, CD59, RPL31, NUCLEOLIN, CUTA, RPS3, HTATIP2, ARPC1A, RPL9, NME2, SERPINB1, GAB1, HIPK1, CYCS, EIF1AD, TOMM22, ARF1, SNRNP25, PABPC1, BET1, SP3, PSMA5, PRSS8, DYNLL1, ECHS1, TOPORS, TECR, LSM12, AKT1, BLZF1, CKS1B, NHSL3, NDUFB9, PJA2, DCXR, APOLD1, HEATR5A, HEBP1, CBLB, RPL30, RPS15A, TXNDC5, VPS33A, ACBD3, PERP, RPS10, LCP1, SP1, GAPDH, ATL3, TSTD1, ARL6IP1, MAP4K2, ECHDC2, RNF187, ZNF623, PRDX3, DDX56, NCOA4, LYSMD1, ASF1A, NENF, C2orf76, NXT1, DDX19B, GSTP1, MED31, MIEN1, UTP25, RELA, SEC24A, NDUFA3, RPL18, TOMM34, RNGTT, RBM42, ZNF143, SEC61G, RPL24, STAM, RBP1, ZCCHC7, PTMA, EEF1D, CBX3, RPL8, KBTBD2, SLC29A1, XPOT, FAR2, CMPK1, HMGB2, PRELID1, SNX6, ARPC4, USP45, CEP43, INO80D, RPS27, POLR3K, PSPC1, NUPR1, RPLP2, TALDO1, COPS8, NFIC, RPS18, MRPL46, RPS16, TAF6, ATP6V1G1, LAGE3, OGDH, DEK, TXNDC9, WDR20, VDAC1, DNAJA2, TNIP1, SBDS, RAB10, PPIA, SSBP1, FKBP1A, S100A14, DDA1, RAP2C, PPP1R11, ADNP, POLD2, PLAAT4, CPSF6, APEH, GHITM, RAB7A, MAFF, UCP2, RUBCN, TATDN1, RNF11, NTPCR, SDR39U1, SIKE1, IAH1, MPC2, RPL35A, EMD, NBPF26, NAA20, NDUFB7, RPL14, ECI2, RAB1B, PSMD7, TRIP11, TLE3, PRPF19, PRNP, WASHC5, CNPPD1, AP1M2, RPL3, MYL12B, RCC2, PHLDA1, TXNDC17, CASP3, PSMC2, TRIB3, MTPAP, PPARA, GPBP1, RPL13, RPS12, RPL15, PM20D2, NBR1, TEX261, RPL27A, CHMP2A, RPL10A, TPI1, GMNN, MRPS24, RPL18A, IDH2, RSF1, ZMIZ2, NHP2, SVOP, PABPN1, IDE, PPIH, MORF4L1, FTH1, ARFGAP1, NRIP1, ATF2, RPS4X, RYR3, DMAC1

Column: 42003_2020_1232_MOESM8_ESM.xlsx-SITable6-Cluster3
Caption: and functionally annotated the differential genes between the concerned cell-groups (Fig. 3h, Supplementary Data **6**)  Supplementary Data 6
Genes (32): JMJD1C, TNRC6A, AFF4, MECP2, RPP14, MAT2A, OTUD7B, TRIM8, PPM1K, OR7C1, GALNT6, ERCC4, NPHP3, OPA3, SLC20A1, NAALADL2, ZC3H18, PLEKHA3, MBNL1, MLLT6, OFD1, TUBB4B, ADIPOR2, ARFGEF1, RREB1, AP3D1, ATP9B, TFG, PDE3B, SMARCA2, MTMR12, TCF25

Column: 42003_2020_1232_MOESM8_ESM.xlsx-SITable6-Unnamed_10
Caption: and functionally annotated the differential genes between the concerned cell-groups (Fig. 3h, Supplementary Data **6**)  Supplementary Data 6
Genes (45): MRPL48, PSMD9, AP3S2, CNKSR3, TRPS1, MVP, KDELR2, SGCB, EML4, YARS1, NEK9, ASB8, DHX57, ANAPC5, HIGD1A, PAN3, HDGFL3, POMP, THRAP3, TMEM116, SSB, TANK, MYL6, NONO, TAPBP, MARCKS, TMSB4X, PSMD3, COPS5, NDUFS5, PYCARD, UMPS, MAPKAPK5, MAPK10, NCAPD2, DTWD1, METTL2B, ARPC2, TENT5A, GBP4, LSM3, SMIM7, ZC3H15, MED1, WTAP

Column: 42003_2020_1232_MOESM8_ESM.xlsx-SITable6-Cluster4
Caption: and functionally annotated the differential genes between the concerned cell-groups (Fig. 3h, Supplementary Data **6**)  Supplementary Data 6
Genes (846): ADAMTS1, ARHGEF1, RAD52, GTPBP2, WDR73, STAT5B, ZNF677, CCDC88A, XPO5, PIK3C3, MGRN1, PLIN5, JMJD8, FLRT2, APIP, DUSP19, APBB2, SRRM1, MAP3K14, CEP152, MRPS35, P4HTM, BORCS5, ARGLU1, RGL2, ZNF273, DHX36, ACSF3, ACTMAP, NOP53, RHBDD3, RNASEH2C, MEIS1, CD22, SLC14A1, ZSCAN22, INTS7, HERC1, CEP250, PIGA, IQCE, AFF4, MED12, RAD1, SDHA, NELFA, RNF216, NPIPB4, TNRC6C, SHISAL2A, TTC23, CSTPP1, TLE2, ZNF441, RASSF8, SLC52A3, EPS8L2, DDRGK1, CHI3L2, RPL13A, ZNF397, ALG14, RBCK1, MIS12, DHTKD1, UBA5, CEP78, ASXL1, PRELID1, NFYA, RGPD5, CERKL, PLA2G4C, ADAP1, CA14, HSPA1B, ZNF584, DTNB, SLC6A1, HDAC9, DMWD, MYO1F, SLC39A14, RBBP7, GRIPAP1, NCOR1, NCBP1, DGKA, SLC46A1, CDKL5, THOC5, HAUS5, HDAC6, SLC52A1, ITSN1, TBC1D20, TAF1D, EVI5, RPUSD3, SEPTIN4, NACA, BTN3A2, ABHD18, PQBP1, SPG7, DPH1, RHBDF2, PSTPIP2, ADCY2, NOM1, STK10, LIAS, SNX17, SBSPON, CERS5, SNX5, ZNF354B, PRMT7, AKAP9, LANCL1, AMFR, ALPK1, PAM, GUK1, ZSCAN30, PFKL, OPA1, HACD2, TINAGL1, RNF14, DDB1, VPS41, SYTL2, SMAGP, ALAD, KIFC3, PRPF8, ST8SIA1, PTPN12, NR4A1, TUBE1, LARP4, CLN3, DNM2, DNAJC5, PDZD2, KDELR1, RSRP1, CBX5, NPAT, RPS2, CPM, ATN1, IL6ST, FBXO33, GTF2IRD1, ORAI2, HERC2, PILRB, KYNU, UPF1, USP37, P3H1, THADA, PHYKPL, FCRL2, A1BG, STAT3, PIK3C2A, GRK4, ZNF268, NETO2, SPEF2, TRIM28, ZNF106, SPECC1, KMT2B, CEP135, HEATR5B, PIAS2, GTPBP1, KLF4, NAPEPLD, MSH2, RLF, GALNT2, CXCL14, RILPL1, STAP2, ZNF471, ADGRV1, MTBP, DYRK1A, OFD1, KIFBP, AGAP4, ESR2, CDK4, MBD6, NWD1, GGNBP2, EIF4ENIF1, MAP2K4, RBM10, HERC4, TCF3, BTBD9, BICDL2, TNRC18, SCO1, ZNF320, AP4B1, TASOR2, DENND6A, PNKP, PCSK7, NELFCD, ATP6V0A1, UBN2, USP10, PCNX2, SRSF12, INO80C, CNOT11, PXYLP1, AK9, SGSM2, CACNB3, SLC68A1, PTP4A2, TMEM184C, AGO3, SLC19A3, SLC7A14, C1S, AKT2, TMEM41A, SCUBE3, PEX26, TESMIN, GXYLT2, EED, MTG2, TMEM135, ABHD5, CBLB, DOCK5, CCDC149, ST3GAL3, UBR1, TRAPPC10, MRPL48, FGGY, FAF1, CLOCK, NPLOC4, WWC3, FCGRT, LOC102724594, FBXW4, C6orf141, ITGA10, PRKCA, FUT8, CCNL2, RCOR1, ZNF429, EIF3B, IRX5, SIRAL2, FUS, PPM1N, ARFIP2, BCL2L14, CTNND1, ZNF493, ATG13, PABPC4, HAGH, OTULIN, APP, SERPINA10, SLC39A1, TACC1, MOSPD2, DDX50, RSPH3, USP9X, CNOT6L, ZNF226, OR6C75, SNX22, PLA2R1, RAB11B, SIDT1, NOC2L, BRIP1, MED17, NMNAT1, CUL4B, TPRA1, PHKG2, LRRC37B, CRIPT, CILK1, ERI1, ZFYVE26, MMACHC, ANKLE1, GGA1, KATNIP, VGLL3, NFKB2, TOR3A, TCAF2, WIPF3, PPP1R37, KCTD1, C1orf52, FAM222B, HINFP, TMEM138, ATP6V0A2, NUFIP2, ZNF609, NKX3-1, TMC1, RENBP, RBM14, ABCD4, GLYR1, STK4, CDH13, ZDHHC15, ELMO1, TARS2, DBN1, TRIM38, FBXO38, LCTL, HDAC5, BANP, C17orf75, CSNK1D, HNRNPUL1, NCOA6, ZNF317, MYO19, ELP2, HNRNPU, FCSK, AKR1B1, THNSL2, KMT5C, REPS1, TCTN1, ZNF26, USP54, GPX8, RPS9, SERTAD1, ENTREP3, PCM1, HSF1, CENPL, CCDC142, ICA1L, FBXO31, AFG1L, FOXJ3, SPTLC3, FMNL2, SLC17A5, ABRAXAS1, TANGO6, PPP4R2, PGBD2, MBD4, IFT81, RPL28, TIMM29, MTO1, CST3, MARF1, NKAPD1, TIMM17B, CMTR2, IGF2R, SUPT5H, FAM199X, CCDC144A, TSPAN10, PARVA, TEX9, CASR, USP53, GINS3, SRGAP3, PKN1, ZNF444, LCA5L, IFT88, ATP8B2, HSPG2, BCKDHA, CLN5, XRN1, TTC7B, LRPPRC, TRIP10, TCEANC2, KIAA0930, ATXN2, NCALD, BCL7C, PUS10, PBRM1, EPM2A, BDH1, GRAMD1A, ERVW-1, MUTYH, C12orf57, SH2D3A, MEF2A, WHAMM, EFCAB11, ZNF688, PPP1R3B, APOD, CEBPB, FAM228B, FAM111B, KDM1A, UBE2Q1, SMCHD1, TOR1A, EID1, LIMCH1, LIN52, FRK, TRAF5, AFG2A, WDR45B, GALNS, NPIPB3, OSBP, TFCP2, SLC71A1, ELAVL1, INPP5F, UNG, EMC10, PWWP3A, DBP, ZNF654, NRDC, INTS10, SRP14, PRRG3, SFPQ, ATG101, LRP1, TMF1, KANK2, DPY19L3, GATAD1, MARK4, DPPA4, ANKS1B, COLEC12, CAVIN1, SEC24A, KDM2A, PTPRA, TBC1D15, FYTTD1, SLITRK2, DLG1, SS18, RBM5, CSAD, CELF1, OAF, NCAPH2, SRRT, MYL6B, BSDC1, PTTG1IP, ORC6, PPP1CC, SPG11, CCNC, AP1M1, CASP10, CC2D1A, SNRNP70, TOP2B, PRIM2, YAF2, ZNF37A, ZRSR2, ZNF672, RMND1, FSIP2, CLK2, ADCY9, NSRP1, PUS1, USF2, CDIN1, ZFP14, CTCFL, MRNIP, CDYL, GPR137C, FDX1, RPS19, CYB5R4, GTF2IRD2B, SYS1, PLXNB1, OR4F17, UROS, C8orf34, CNKSR3, DGKZ, EPHA1, NECAP1, PLCD4, CACNA1A, UTRN, ESCO2, SPAST, ESYT1, CEP43, IL1RAP, IFT56, TUBGCP2, U2AF1, ZNF100, C21orf58, HOOK2, PRPSAP1, VTI1A, ZRANB3, TUT4, SBNO2, TIMP1, FGD6, KIAA0586, UBXN6, IPO9, ALMS1, RYR3, B4GALT3, OSBPL8, JARID2, SLC16A7, DHRSX, MTMR12, UBAP2L, HSCB, PDLIM2, AP1G2, NENF, PRR3, CSKMT, HEBP1, SPNS1, GFAP, PLK2, ANKRD13D, NCDN, TOM1, GUSB, SF3B2, MPHOSPH10, NEUROD2, SLC35E4, FOSB, ZNF274, LARP6, CEACAM19, EPS15L1, NUP62, FOXRED2, CREB3, MIA3, HK1, LYL1, NUBPL, CHAF1B, CDK2AP1, SMC3, NPIPB15, CCDC50, BHLHE40, OSMR, GK5, SPIN3, BRMS1, AP1G1, PHLPP2, ZSCAN2, TANGO2, TAPT1, MAGIX, TSC22D3, TBX6, WWC1, DPP8, PHLDB3, ZNF16, RPGRIP1L, RNF115, H2BC15, VGLL4, PPM1K, KLF8, RNPEP, BCAT1, FAM13A, H2BC5, ZNF500, MTX2, CIZ1, WDR13, ZNF544, CCDC32, MAP7D1, ITGB3BP, SYMPK, LST1, MIMS1, SERTAD2, PABIR3, TTLL3, WWP2, PPP1R3E, CCNB1IP1, CBFA2T2, LONP2, SLC26A2, KANSL1L, H1-10, FLCN, ZNF44, THG1L, ANKRD36C, CCDC159, AXL, PPP6R2, IL6R, TMEM45A, PARP6, CFAP69, KCNK6, EIF2B4, PSME4, ZSWIM8, TRAPPC12, OSBPL9, MECOM, SYNE1, OTUD5, ZNF74, AKAP17A, PDK1, PICALM, HADHA, DNMBP, EML1, HES1, SIAE, ANKRD36B, KRCC1, SAFB2, NUP58, NMNAT3, ANKRD36, FXN, NEU3, FAM13B, TJAP1, ZNF292, LRCH3, TTI2, TM2D3, POMGNT1, NAGPA, FAM120C, UBR4, POLR2C, TMEM213, SEMA6B, ERC1, DAPK2, PRICKLE3, PCDHGA10, UFD1, FOXN3, FBXO45, SP4, SNF8, ZNHIT1, LBHD1, CNTNAP3, SUZ12, CDC50A, SERAC1, DYM, SH2D6, VPS35L, ULK1, ZNF576, PGS1, NCOA1, CPD, SYNPO2, EEIG2, HACD1, XPC, MSR1, MCM3AP, TENT4B, COL8A1, MCOLN3, ASB6, KLC3, PER1, SCAF11, MBD5, MBOAT2, NBPF3, CHAMP1, PNLIPRP1, USP48, GRK5, PEAK1, VPS51, FADS3, CPT1C, MUC20, ZC3H18, BEST1, LRBA, KATNBL1, PPARA, RUNX1, RNFT2, LUC7L, PHACTR4, MAP2K2, STK35, VPS4A, FOXJ2, ANAPC7, NANOS1, PTPN11, SNX1, CCDC30, BCL6, IFT20, SLC25A16, ZNF431, ACVR2B, TXNRD2, GPR155, ADAM32, PIAS1, HACE1, TOGARAM1, GABRG2, IRX3, UBXN7, SPAG7, ZBTB20, SLC35B2, FBXL18, PPM1F, HDIP1, SRRD, NFKBIB, DGAT2, ZFYVE16, TNKS, INPP5B, GMCL1, ATP8B3, PBLD, LAIR1, MLF2, NFAT5, DRC3, ANTXR2, ACACB, SRSF4, CABP4, LMBR1L, GOLGB1, FMN1, CCL22, GOLGA8A, OR2M3, ZNF583, CNOT2, NDUFS5, PTPRJ, ING1, SFXN5, RAD54L2, BRCA1, DDX51, SLFN13, WASHC2C, HELZ, DCBLD1, NTAN1, PANO1, CXorf38, ZCCHC7, EPHB3, TRNAU1AP, STARD9, TCF7L1, ATP5F1D, PLEKHM3, PHF12, BAZ2A, CBY1, SLC7A11, GAPVD1, MYO18A, PHF21A, CTBP2, PODNL1, EIF2B5, LINS1, NCKAP1L, RAB30, SLC2A11, FAAP20, ALDH6A1, NPIPB5, ARHGDIG

Column: 42003_2020_1232_MOESM8_ESM.xlsx-SITable6-Unnamed_13
Caption: and functionally annotated the differential genes between the concerned cell-groups (Fig. 3h, Supplementary Data **6**)  Supplementary Data 6
Genes (274): CGN, RSL24D1, EPB41L5, RPL14, PCGF2, CXCL16, TM4SF1, UBE2W, DDIT4, GPS1, ABLIM1, BTF3, TNFSF10, PDE4D, PDCL, DLD, MAPRE1, SMIM30, RAB2B, TLK1, CASP2, RPL7L1, BCL10, DCAF13, RPL15, KTN1, YWHAZ, TMEM230, THAP6, SOD1, SYCP2, PGAM5, HSBP1, EMC3, TPD52L2, THAP4, MPZL3, TP53INP1, UCHL3, HOXB7, METTL16, CISD1, MYL12B, MDH1, CACYBP, SLC5A1, KLK11, EIF3E, PPIA, CCDC167, PDCD5, CDC50B, SPINT2, LSM8, SEL1L, OCLN, C18orf32, GHITM, PTEN, S100A11, NPC2, PSMD13, FBXO46, AZGP1, IPO7, EMC2, ULBP1, ECH1, ZC3H13, TMBIM6, LARP4B, DRG1, CHP1, SCAMP3, WDR1, TPT1, ZFAND1, NCOA7, TMED3, NDUFA10, CEP15, XRRA1, CDC42EP1, MRPS18C, PARP9, GPAT4, XPNPEP1, NDUFC2-KCTD14, NDUFA1, METTL2B, PRDX3, STK17B, GPRC5A, MGST3, STAM2, EPRS1, VPS29, TINF2, TES, NDUFB5, NDFIP2, GOLGA7, FARSB, FMO5, PSMA2, RAB5IF, RNF2, DCUN1D3, SYNJ2BP-COX16, HSPA8, COA4, RPL38, C1GALT1C1, MIEN1, SLC39A11, DEPDC5, FAM114A1, ELOC, GTF2A2, POP4, SMIM14, OCIAD2, CNOT9, CAPZA1, SUSD6, GRHL2, MRPL17, ARF6, TMOD3, RPS3, CD24, SAP30BP, PPP1R12B, MOB1A, SPDEF, PNP, FXYD5, MAL2, TSPYL1, AIRIM, SDC1, DAXX, ARPC4, PDE12, SLC35F2, ELF1, CXADR, CDH1, FAM32A, CBLL1, UGCG, NDUFB4, MORC3, CAPZA2, LY75, HSP90AB1, LAMP2, RPL8, DPY30, PCSK5, EIF4E2, CASP3, MYL12A, NUDT19, KIN, MANSC1, SLC39A9, TBPL1, POLB, ENY2, VPS36, TXNDC17, STYX, ALAS1, SMIM22, IRF2, COX6B1, PSENEN, SMG9, C6orf62, FASTKD4, DDX47, AK6, SEMA5A, PHACTR2, FNDC3A, EIF4EBP1, G3BP1, SLC25A24, SEC22A, INAVA, ESD, POLR2K, FHL2, RPL12, ACTN4, OSTC, TSPAN31, PTRH2, PPTC7, ERO1A, EIF4G2, SPA17, DNAJC15, BARX2, SSR2, CD59, CHURC1-FNTB, HMGB1, HTATIP2, DYNLT1, GFUS, COX6C, EDF1, TTC6, GSKIP, SIGMAR1, LSM1, NDUFAF3, NDUFB8, PIGP, HSPE1, GLO1, CCDC25, EXOSC4, CHURC1, ALG5, ACTL6A, TYMS, PSMB3, BCAS1, GNA13, MRPL42, NDUFB2, RTRAF, DECR1, DHX30, C1orf198, NFIB, ENO1, CLDN3, SRP9, SPCS2, RPS6, ATP5PO, SDHD, COX14, UFM1, SSBP1, ATP6V1G1, METAP2, BRK1, PIP4K2A, TRIM26, RPS4X, GTF2F2, HMGN3, ZNF91, VDAC3, EIF2S1, AFF1, SLIRP, RHOC, GDI2, POLR1D, RNF170, SLC25A5, NME7, PDS5B, SUMO2, HSPD1, EIF3H, BROX, CETN2
